Paper: PMC8113135
Gene lists read by software from the paper's tables and supplementary files (Rummagene). Names were converted to human gene symbols, whatever the organism studied; row order is not kept.

Column: v1.xml-Table_2-Gene; v1.xml-Table_3-Gene
Genes (7): TTC7A ADA CD3D JAK3 RAG1 IL7R IL2RG
